Gene lists read by software from the paper's tables and supplementary files (Rummagene). Names were converted to human gene symbols, whatever the organism studied; row order is not kept.

Genes (18): AGTR2, BANK1, CD244, COL1A1, CXCR3, CYP2D6, DRD2, F2, FGFR2, FOXP3, GFPT1, GSK3B, IRF4, LTA, NLRP3, SCG3, TH, USF1
Column: 1479-7364-4-5-284.nxml--Gene
Caption: an intron splice enhancer or branchpoint site, or by activating a cryptic splice site [**1**]  Selected examples of in vitro characterised human functional intronic polymorphisms located more than ~30 bp from the nearest splice siteAGTR2BANK1CD244COL1A1CXCR3CYP2D6DRD2F2FGFR2FOXP3GFPT1GSK3BIRF4LTANLRP3SCG3THUSF1

Paper: PMC3500160
